Gene lists read by software from the paper's tables and supplementary files (Rummagene). Names were converted to human gene symbols, whatever the organism studied; row order is not kept.

Genes (154): RSPO1, CD5, IFNG, PLXNB1, CXCL9, STAMBP, WFIKKN1, OSM, FGF21, VWC2, FRZB, SCARA5, TGFB1, MSTN, IL12B, CCL13, LIFR, KITLG, CD200, SIGLEC9, MANF, NAAA, CD8A, LRPAP1, SIGLEC1, CASP8, CST5, LAIR2, FLRT2, ACVRL1, CD244, CCL11, THY1, TGFA, MME, NGF, LAYN, IL18R1, CLEC10A, CRTAM, CTSS, CXCL10, CSF3, CADM3, IL10RB, IL7, LIF, SPOCK1, TNF, DKK4, CDH6, BCAN, EPHB6, CXCL11, VEGFA, TNFSF10, HGF, CCL20, ROBO2, FGF5, FGF19, PVR, CSF1, IL10, DNER, CPM, TNFSF12, NMNAT1, PLXNB3, LGALS8, SMOC2, CNTN5, MDGA1, NRP2, DRAXIN, CX3CL1, ADAM22, PDGFRA, CCL2, SIRT2, CDH3, NBL1, CD274, RGMA, UNC5C, CD38, SMPD1, CTSC, CXCL8, IL6, CD6, FLT3LG, TNR, MAPT, RGMB, CCL3, MATN3, CCL28, ASAH2, JAM2, CCL23, IL20RA, EFNA4, CD300LF, TNFRSF21, FCRL2, TNFRSF12A, TMPRSS5, IL18, ADAM23, CXCL5, MSR1, MMP1, CD40, CXCL6, GZMA, LTA, TNFRSF11B, DDR1, EZR, GFRA1, CD300C, CCL7, GFRA3, ULBP2, CLEC1B, CCL8, CSF2RA, PRTG, SCARB2, EIF4EBP1, NTRK3, KYNU, NCAN, TNFRSF9, CCL19, PLAU, CXCL1, EDA2R, ADA, BMP4, CCL4, NTRK2, MMP10, CCL25, SCARF2, CD200R1, LAT, CDCP1, GPC5, TNFSF14, CPA2, NRCAM, IL17A
Column: 41598_2025_6146_MOESM1_ESM.xlsx-TabS1_proteins_in_analysis-Unnamed_4

Genes (155): CDH6, TNFRSF11B, LIFR, CD8A, NTRK2, SCARA5, ROBO2, CCL2, CXCL11, IL12B, CCL7, RGMA, MMP10, CLEC1B, ULBP2, KITLG, CSF2RA, EPHB6, TNFRSF21, TNFSF12, ADAM23, EZR, VWC2, IL18, GFRA1, CCL28, NRP2, CCL11, CNTN5, BCAN, ASAH2, FGF5, SCARF2, SIGLEC9, IL12A, CD38, PDGFRA, IFNG, NGF, CASP8, CDH3, SPOCK1, CX3CL1, TNF, TNFRSF12A, CCL23, THY1, PLXNB1, CCL20, MMP1, GPC5, SMPD1, TGFB1, CXCL8, IL6, NCAN, IL7, CTSC, CADM3, FLT3LG, NBL1, TNR, CD300C, CCL25, FGF21, RSPO1, OSM, ACVRL1, GZMA, MATN3, TNFSF14, WFIKKN1, EIF4EBP1, CCL19, NRCAM, LTA, CSF1, NAAA, LAYN, CD274, SIRT2, DDR1, CCL13, CCL3, CD6, RGMB, CD40, CXCL5, TNFRSF9, IL10, CD5, STAMBP, DNER, IL10RB, FCRL2, MANF, CST5, MAPT, FGF19, LAIR2, TNFSF10, FLRT2, BMP4, CSF3, PLAU, PRTG, DKK4, MSR1, NTRK3, LGALS8, IL20RA, CD200R1, CDCP1, VEGFA, CCL4, CXCL10, GFRA3, MSTN, IL18R1, SMOC2, CD300LF, PVR, CPA2, LRPAP1, LIF, EFNA4, CTSS, PLXNB3, DRAXIN, CXCL9, LAT, HGF, ADAM22, CXCL1, IL17A, CXCL6, SIGLEC1, FRZB, MME, CLEC10A, JAM2, CRTAM, TMPRSS5, CCL8, CD244, NMNAT1, CD200, KYNU, EDA2R, SCARB2, TGFA, MDGA1, CPM, UNC5C, ADA
Column: 41598_2025_6146_MOESM1_ESM.xlsx-TabS2_Descr_stat-Supplementary_Table_S2_Descriptive_statistics_for_included_proteins; 41598_2025_6146_MOESM1_ESM.xlsx-TabS2_Descr_stat-Unnamed_23; 41598_2025_6146_MOESM1_ESM.xlsx-Tab_S3__CaseCntrl-Supplementary_Table_S3_Age-adjusted_difference_in_protein_expression_levels_between_patients_with_LNB_at_diagnosis_and_controls; 41598_2025_6146_MOESM1_ESM.xlsx-Tab_S3__CaseCntrl-Unnamed_14; 41598_2025_6146_MOESM1_ESM.xlsx-Tab_S5_T1_T2_PSvsNPS-Unnamed_1; and 11 more

Genes (21): NMNAT1, MAPT, IL17C, AXIN1, IL12A, EIF4EBP1, SCARA5, NCAN, DDR1, FGF23, CCL23, BMP4, KITLG, CD274, TNFSF12, SIRT2, EDA2R, CD8A, FLT3LG, PLXNB3, CXCL8
Column: 41598_2025_6146_MOESM1_ESM.xlsx-Tab_S4_ORA-Unnamed_8

Genes (32): CCL7, EIF4EBP1, IL10, CCL13, KYNU, CCL8, CD5, IL6, OSM, CLEC10A, CSF3, CCL4, IL17A, TNF, LIF, SIGLEC1, TNFRSF9, CCL19, IL12B, CXCL6, CXCL10, CXCL9, CXCL8, NMNAT1, IFNG, CD6, CCL23, CCL3, IL12A, LTA, CXCL11, CXCL1
Column: 41598_2025_6146_MOESM1_ESM.xlsx-Tab_S7_DynT2vsT1-Unnamed_37; 41598_2025_6146_MOESM1_ESM.xlsx-Tab_S7_DynT2vsT1-Unnamed_51

Paper: PMC12181437
